Paper: PMC10855786
Source: Rummagene, which extracts columns of genes from supplementary tables. Genes are given as human symbols even where the study used another organism, and not in the table's order.

Column: ijms-25-01783.nxml-Table_1-Name
Genes (20): VCAM1, LRRC26, CA9, H4C11, C2CD4A, LRG1, TNFSF15, ASB2, CXCL11, SLC28A3, KCNJ16, CXCR4, CFB, ADGRF1, KCNK3, F3, IGFBP3, CXCL10, SERPINB2, LIMS3
